Source: Rummagene, which extracts columns of genes from supplementary tables. Genes are given as human symbols even where the study used another organism, and not in the table's order.

Genes (1139): AKAP12, CUL4B, PWP2, HELZ, OR4A16, ZIM3, CDH20, MCM7, ZFR2, ANKAR, FBN3, CBFA2T2, CLVS2, CLINT1, LRRC3B, PRKD1, NID1, ST6GAL2, COL22A1, SYNE1, LRP1B, BMPR2, TLL2, ELANE, PCDH15, ZNF451, THNSL1, PRUNE2, LRP2, PCDHGA8, FAT4, PCDHGA1, DNAH5, USP20, GPR162, CFAP53, RBBP6, DNA2, ADA, CNGB3, ZMAT4, HPS5, CMTR1, TMEM132B, ZNF835, KCTD15, TBX15, EIF5, METTL3, SHANK2, RAG2, CDC73, PWWP3B, FN1, USP38, SNCAIP, MRTFB, BOC, WDR44, MAP4K2, SCNN1G, SPPL2C, FADS2, CAMTA1, TPGS1, ADGRL3, DRC3, EPHA3, ADGB, TRMT6, PARP10, MAGEE1, MYO7B, DRD3, RHOT2, ALMS1, NCDN, PPA2, ANOS1, MYO15A, SIGLEC11, ZFP36, TSPEAR, IL18R1, OBSL1, DLGAP1, ANK3, SLCO1B1, OR8K5, NCK1, TAF4, MTMR2, VPS72, ZNF133, PTF1A, EME2, ADGRB3, CBLL2, ANO7, ISYNA1, NSD2, RAB6B, BCAN, THOC7, DHX33, SAXO1, F13A1, PEAK3, OR6A2, ARHGEF11, FRMPD4, CLIP3, RIMS2, TBX18, SMOC1, TIMELESS, IL12RB1, KISS1R, STARD13, TMEFF2, CSMD1, GALNT13, ZSCAN20, LRFN5, GPC2, NAALAD2, FBXO9, ARRDC2, PIK3CG, SLC28A3, SH2D1B, HIP1, SLC6A15, HOXD4, TGIF2, NEK8, MED29, ACOT9, SCFD2, SCNM1, HSD17B6, DEPDC5, PPP1R3A, SSC4D, OR5F1, FMN2, ZNF804A, GUCY1A2, ITGA9, MLXIPL, OCA2, OR5C1, PODXL, VPS13B, TBX6, LRP5, RIMS1, PCDH18, SLC4A8, PABPC5, RGS11, POLR2A, TG, ATP10D, NOX5, ALDH1A3, VPS16, PLEK2, CAND2, B3GALT1, OR51E1, GPX6, CCKAR, CAMSAP3, VPS13D, ZNF507, SLC9A5, PTCHD3, ARHGEF9, MNMIP1, SCRIB, LRP1, DUSP15, SHCBP1L, HOXC9, SULF1, PPFIA2, XIRP1, PFAS, PRELP, OR10K2, PCDH17, SEC14L3, LAMC3, RNF175, NLRP10, CALCR, JAG1, CDIN1, NIPSNAP3B, CD79A, CPT1C, PLCB4, EVPL, EIF5B, SLC1A6, ATP6V0A4, PIAS4, ACE, RELN, AMIGO3, DHCR24, GABRR1, ARHGAP21, DYSF, UBE2M, MYO3A, VWF, PDZRN3, MORC1, PRKACG, EBF1, FGD5, ABCA7, MORC2, TP53BP1, PROKR2, ZC3H12B, NFATC3, GPR151, THSD7B, TDRD7, TUBB3, STON1, UBA7, FADS1, ZNF334, EPHB2, LENG8, OSMR, CASKIN2, AZU1, OR13C5, ABCB5, FAM50B, RNF213, RASSF6, PCDHB2, MEGF11, SNX21, TRIM37, CUX1, MYO1G, MYLIP, RANBP2, CNOT11, PRKCG, PTPRZ1, PACS2, STMN4, LIPH, SREK1, LPL, PHACTR3, KAT6A, SKAP2, ADAMTS18, SCN4A, MTR, SNUPN, NAALADL2, ATF2, B4GALT7, ALOX5, IGDCC4, AARS1, ZBTB18, KLF5, EVA1C, ARFGAP1, OR10R2, GNAT1, DNAH8, KCNA4, SORL1, HPCAL1, HECW2, EPHB1, RPGRIP1, SIPA1L2, CYP1A1, TFCP2L1, BTBD7, IRGQ, OSCAR, MYBPHL, MUC1, SDR39U1, ADAMTS20, GSDMB, DLC1, NLGN1, CBY2, OR8D2, RAG1, CHST1, STAT4, AFF3, RFX1, ZNF365, EP300, IL17RC, TMEM225, ZNF443, GLP1R, SRRM2, FMR1, PKD1L2, ERCC6, DUOX2, SST, MROH9, ADAM12, CAPN12, KEAP1, BPIFB6, PTGER3, RASIP1, ATP1B2, KMT2A, CD6, S1PR5, MRGPRD, NOP56, SH3GL3, PARP9, DET1, FRMD8, COCH, TAF1L, CREBBP, MOB3C, SLCO4C1, PTPRK, NLRC3, LAMTOR5, OR1J2, CUBN, KIN, CERS3, KIRREL1, FREM2, DLEC1, MYO9A, GOLGA3, CNTN6, WRNIP1, ATP2B3, ZNF148, L3MBTL4, DICER1, LAMA4, CNTN5, PYHIN1, CTNNA3, SH3TC1, ENC1, ZBTB24, AHNAK, ST6GALNAC5, HTR1A, ABCA1, SCNN1B, MOXD1, KMT2C, OR10Z1, SCN7A, RAD9B, ABCD2, ELAVL4, SNRPC, CELSR1, MLC1, BEST2, UTRN, AP3B2, STAC, IL17RB, CDH7, KIF20B, ITGAE, ERCC2, COLEC12, LGR6, DAXX, TBXT, DCHS1, VLDLR, SLC2A1, ATP2A1, RIGI, OR51F2, CDH10, KIT, KLHDC1, SCN11A, GRIP2, ZYG11B, SEMA5B, MYCBPAP, HELB, ZNF682, CLPB, GJA3, ANO3, NAV3, BACH2, OR13C3, EPS8L2, MID1, FBXW7, LGI4, CCR1, ANKRD9, MAP2, RASGRP3, SPATA13, WDR27, FMNL3, PUM1, PTPN12, CHD5, ITGA11, PAX6, PODN, FBXO15, MTUS2, TMEM63B, WDR17, TNF, UBXN7, CGN, CHMP1B, GBP3, LRRC18, EPPIN, GLI1, TMEM268, SPTBN2, GRM6, MAST2, TTC24, DMD, PCDH9, OR8H1, ACTL7B, ATG4A, GSR, ADCY2, OTUD7A, PLXNA1, XKR4, KIAA1755, VSIG1, OR2W3, SYT1, PCSK6, TRPM3, OTP, EIF2AK2, RALGAPB, OR10P1, ARID1A, NALCN, MAP4K3, MMP9, CERCAM, STK10, XPO7, SULF2, PALMD, CLK1, APC2, PRR12, OR4L1, ARSA, KCNA3, MUC2, MRPS7, PRDM5, NID2, PLXNB1, NEO1, UBR2, SLC39A10, GPALPP1, GABRA1, ZNF638, SLITRK3, DPP6, LAMA5, GRM8, OR4X1, DNAH12, COL4A4, PER3, ADGRD1, MYH6, VPS39, MAT2B, SLITRK5, PPP1CA, ZBTB33, ADAM21, OTOF, TNR, RIC3, TRPM2, NLRP13, ILK, STK33, ZNF253, EPC2, MBD3, KRR1, TSC2, LCT, COL4A1, RPRD1B, HINFP, NXPE3, FAM47B, AQP8, STAB1, F8, ALDH3A1, DHX8, CCT6B, TJP1, SLC22A7, ABLIM2, SLC2A3, CTAG2, PCDHB3, ADAMTS5, ADAMTSL3, EXOC2, JPH4, ATP10B, CLASRP, OR4E2, MYH9, PARP2, SYP, PMEPA1, NAT14, NOP14, CHD1, ANXA13, DOT1L, SLC6A17, LRRK2, ZC3H7A, CHD7, C2CD4C, RTL1, BCL2A1, PCDHA13, REPIN1, OR6K2, MRGPRX1, GAS7, MAP2K6, ARSI, SRPK3, CD200R1, TMPRSS13, SLC25A26, RFX3, NFIA, MYO6, TBX5, OVCA2, HECW1, GFUS, RLF, PTN, GPR158, AIM2, ATP10A, ZNF648, OR10A3, RASEF, ZNF136, MYH3, EIF6, GLB1L3, CPAMD8, PKP2, AK8, MAPT, TTBK2, DDX51, DBT, IRS4, GRIA3, ERAP1, TRPM1, CCDC18, PIK3R6, PARP14, OVCH1, LMTK2, ZHX3, OR2T1, CFHR4, TFR2, MPZ, HAS1, FREM1, KRT9, PPP5C, NXN, TPO, CEL, DUSP19, IRX1, OR51B4, GALNT17, MYO10, VPS13A, CDH1, STIM1, TTC21B, GJD4, XYLT2, KCNMA1, USP31, PAPPA, RYR1, XPNPEP1, C3orf18, ELOA2, BLTP1, JPH3, HAPLN4, TMPO, VIM, FMNL1, KCNB1, SI, KRTAP11-1, TFPI2, VIT, ZSCAN22, OR5T1, ACD, SHKBP1, MYH2, TEX14, CCNB3, DGKK, TTN, NOS1, KCNB2, PCDHGC4, CORO2A, DGKZ, OSBPL6, GTF3C3, TSHZ3, FTCD, FAT3, NPSR1, GALNT8, KBTBD11, KRT72, CYFIP2, SHC4, NRXN3, CACNA1A, SLC4A10, DISP3, PBRM1, ZNF614, DCHS2, GPRC5C, PPP2R3A, MAP1A, SPATS2L, SARS2, NLRP4, EFEMP1, INTS2, ACTL10, KCNC3, CBLN4, DMP1, GLI3, SYT7, KIF25, WHRN, LMX1A, ARHGAP28, CPN1, OR52I2, PRSS38, ALDH8A1, AOX1, STAC2, ERCC4, ZDHHC4, KLHDC4, DIP2B, RIMBP2, PDZRN4, DGKD, PXDN, RGS17, MTO1, IL2RG, IQGAP1, ADCY4, SEZ6L, SLC45A1, PIGT, ADAM19, GUCA2A, GFRA1, MAP1B, MTMR12, LRRC4, WASF3, PSME4, NAV2, ALDH18A1, H3C1, ITLN1, PON1, ZAN, MFSD12, TMEM259, NUCLEOLIN, ORC5, CPZ, MAPKBP1, SIDT1, KCNT1, AK3, RCHY1, DSCC1, PLCB3, FAM53B, SYT6, ALG8, CACNA1E, DLG3, INHBB, RSRP1, SP8, PGAP6, HS3ST2, ARHGEF26, BICRA, CSF2RB, SOX3, EPHB6, NUDT5, PRPF40B, PIKFYVE, INTS9, NRG2, FKRP, GALNT4, SACS, LIG3, MUC16, MAN2A1, PCSK2, XIRP2, SLC17A1, ALDH3B1, GH2, EXOSC8, VDAC2, ARHGEF7, CYFIP1, SLITRK2, GRIK2, NLRP3, STON2, PDS5B, NTRK3, MASP2, MTFR1L, CCL2, CCT6A, NEBL, CHURC1, WDR1, FBXO3, OR9K2, DACH2, BRAT1, KMT2E, UBR4, KIF21A, GTF3C1, APOB, COL17A1, FSTL5, CEBPZ, TGFBR2, LRRTM4, TREH, H4C11, CARD9, CASP10, GRHL1, PREX2, TTF1, C1QL2, DCAF8L1, ABCA12, NTF3, STAMBP, TENM4, GIMAP7, COL5A1, RENBP, PIK3R2, RARRES2, RTTN, CPLX2, SLC17A7, C3, TRERF1, OR9I1, CACNA2D1, LRP3, SART3, NUP210, OR5D3, PCNT, FBN2, MECOM, TATDN2, ARNT2, ADAMTS10, RARB, SMTN, DOCK2, CSMD2, NLRP14, KCNJ3, ECD, INO80, EPPK1, PITRM1, TM9SF4, EPB41L1, PHB2, PIGK, EBF3, JAKMIP1, KRAS, ANKRD34B, CALB1, CFAP91, CFAP61, SLC4A9, ITIH2, TMCC2, FAM184A, INPP5D, ASB2, GFAP, MDGA2, ZEB2, OR4B1, CFAP46, PEG3, POLRMT, SCN5A, PCNX2, MEP1A, CTNND2, H4C9, ITGA4, BSN, SLCO1C1, CNTLN, HCK, SLC22A15, RREB1, ASXL2, SIX2, C11orf16, DCT, ARHGAP10, SLC39A6, TTK, LMOD1, KRT13, MRPL38, TNS2, DNAH11, CARMIL3, ACACB, KDM6B, SYNE2, CD44, MUC15, SF3A1, WNT9A, GDF6, ADAMTS2, FERMT1, RHBDF1, SLC6A3, CDC42BPA, RUNX1T1, SNX16, TNFRSF8, HOXC10, KCNC2, SLC2A5, CAMSAP1, DNM1L, NKX2-2, OGDHL, TP53, YLPM1, RDH8, UBQLN4, ARAP2, FOXJ1, GPR82, F10, CARMIL1, CDSN, ETV6, DGKA, SMAD4, AHR, SLCO1A2, TOR3A, FBXW8, CNTNAP4, PKIA, ELN, ADAMTS15, PLEC, TAF1B, OR2AJ1, C1RL, GPR15LG, QTGAL, MTFR1, PRDM9, TFF2, AFF2, MYOM1, ARMC7, SCGN, MAP4K4, SLC14A1, STARD8, CMTM4, ZNF560, CCDC120, SHROOM1, EML1, RP1, SKIC3, CLSTN2, GPS2, ZBTB7A, PSMD3, NCOA2, TRIM58, OBSCN, ADAMTS16, CLEC4M, PDE6A, ZNF333, AREL1, ADAM11, ULBP1, DNAH9, BCHE, CILP, SASH3, COBLL1, SF3B1, DCSTAMP, CAD, KIAA2013, NRXN2, USPL1, ANKRD27, COL14A1, TNK1, OTX1, COL11A1, CD86, CAT, EPM2A, ITGA3, OR5D13, SEMA4D, ADPRS, ATP1A3, CMYA5, ARMCX1, CNTNAP2, PNPLA1, ARHGAP33, MPO, MCTP2, CD1A, TNNI3, CCDC62, GRIN3A, KIF3A, OR52L1, TAS2R41, MPL, OGT, ST8SIA5, TRMT1L, ADGRB1, SPTAN1, FGD2, PRSS23, PCDHGA11, EMILIN1, CEP290, HS3ST5, NPHP4, EPHA7, PGR, ERFE, PLCB2, ZNF423, MSLN, OGFOD2, ADD2, UNC13C, IFT38, NMUR1, CDKN2A, CHI3L1, BAIAP2L2, PREX1, IER5, PXDNL, FTHL17, TBC1D14, NME9, CFAP74, RASGRP4, CTNNA2, CABLES2, ATP11B, PCDHB16, SMARCA4, SESN2, ANKRD6, MTF1, KCNK10, RYR2, CMAS, PADI2, CACNG5, ADGRF1, HMGCLL1, LRRC41, SV2A, PLEKHG2, NPY1R, LRRC8C, ANO1, DLG2, PPP1R15B, CNTN4, FADD, OR8K1, ATN1, PGM5, CAVIN2, DRD2, CNGB1, OR11L1, PPP2R1A, KPNB1, NEB, SLC33A1, SENP1, WIPF2, PLEKHA6, USP42, RFX6, SLC6A2, ITPR1, MINAR1, PKHD1L1, QRICH2, RBM27, ADGRV1, KPRP, COL6A3, BAIAP3, NXPH3, MYBL1, LMBR1L, FOXP2, H1-7, AICDA, ETS2, FBXO41, SCN2A, OR5J2, PRDM10, SMAD3, CD163, SMG5, BRCA2, LRRN3, OSTN, LAMA1, UCP3, R3HDM4, GPR35, TTC12, PTPA, EHMT1, SDS, ANAPC4
Column: pone.0031333.s007.xls-genes_mutated_in_X_samples-PANCREAS_CANCER_n_24
Caption: the genes are found to be mutated in only one sample (90 to 91%) (**Table S3**)  Overview of the mutated genes in the different studied cancer entities. (XLS)  Click here for additional data file

Genes (131): CHD4, GATA3, MARK1, ETV6, GALNT8, MYO1G, CSMD3, GPT, LRRK2, CSNK1D, SLC18A3, ZNF223, NR2F2, MAS1, HECTD1, POLRMT, NUP98, OXCT1, CELF5, DNAJC13, GAL3ST3, ZNF318, HSP90B1, SLC30A1, NLGN4X, GARIN3, TOP1, EPHA1, ZP4, GIMAP8, TNS2, PLEKHA6, FAT4, SERPINB3, AMPD1, CYP4F22, SLC61A1, BLTP3B, OR51I2, TRPV6, ATOSB, TXLNB, GRN, SLC12A7, SLITRK2, DYRK1A, KLHL28, SUSD6, GPR3, NR6A1, TPO, SPATA31H1, OR4D1, MYO5B, CELSR3, MRI1, MARK3, ARID1A, AICDA, FAM13C, COL22A1, HSPA14, TP53, PDZD7, SFRP1, CRMP1, IGSF10, RHBDD3, LAMA5, SMAD3, RRAS, ARHGAP5, PCDH10, OR52J3, ZHX3, LRP1B, TNNT3, WARS2, SLC4A3, PMFBP1, EML3, PDE4DIP, PCDHA7, PPL, ADAM7, SALL3, ARID1B, TKTL2, BLTP1, IL1RAP, SPOP, PPP2R1A, CLEC4C, PCDHA8, PIK3CA, KRAS, DNAH8, OR6C75, DCAF12L1, B4GALNT3, CNMD, YEATS2, AFG2B, ADNP2, DMRTB1, MYO16, ZZEF1, PTPRM, RAI2, DIS3L2, MCF2L2, NDRG2, GARNL3, KCNV2, FNDC3B, ATP4A, HAO2, PAPSS1, TCN1, SON, DDX53, DPP8, PGM1, SAGE1, PCDHA3, UBE3A, SOCS3, THBS1, SPACA3, PFKM, TRIM7
Column: pone.0031333.s007.xls-genes_mutated_in_X_samples-OVARIAN_CANCER_n_7
Caption: the genes are found to be mutated in only one sample (90 to 91%) (**Table S3**)  Overview of the mutated genes in the different studied cancer entities. (XLS)  Click here for additional data file

Genes (734): XAB2, MACF1, BAMBI, APOBEC3H, LRP2, FANCD2, CCDC22, HCFC2, BTNL9, VEGFD, HIVEP2, ADGRV1, MYO3A, NDUFS6, NRK, MYO1D, DNAH8, ACTG1, CYP4F12, ANK3, TRIM45, VPS13B, SLIT2, CELF3, OR5D14, CNTNAP2, KLHL10, DSG2, ICAM3, ITLN1, MPDU1, CSN3, CHST13, IL17B, CIZ1, IRX6, CEP135, BRD10, ADGRL2, LBP, ABCA10, TRPV5, DHPS, FSTL5, IMP4, IL12RB2, OVCH1, PCSK2, MCPH1, MAP3K11, PODXL2, MGAM, STXBP2, ATP6V1G3, TNFSF9, ACADSB, ADAM18, PGBD5, LRP1, PIK3R1, SGPP2, NUP160, CUBN, MTX2, EN2, SHMT2, LILRA4, RET, RAD52, FZD10, ARNT2, GML, POR, MON2, TMEM132C, RRP12, KRT34, REG1B, OPRL1, GK, MSL2, GIMAP5, COL14A1, PEX1, DEPDC5, PDHA2, HIVEP1, CRX, CACNG4, SLITRK5, CAPZA3, EML4, IL36G, XDH, PAPPA2, SLC5A7, SLC1A2, ADAMTS4, CEP126, SLCO6A1, STX11, RASGRF2, OR4A5, OR2T4, OTOF, FOXB1, NPFFR2, NMUR1, ROCK1, KCNG3, ALLC, LTBP4, AFG1L, FAM234A, ADGRB2, ITGAL, ABCD2, SGCZ, HOXA6, CARD18, TOP2A, OSR2, TNIP2, CLEC16A, FRAS1, C8A, PDGFB, PRUNE2, C6, MTUS2, TRIM55, ATP10B, SLC11A1, SGK2, ABCA7, PARP11, STK39, PDIA2, TRIM42, SMG7, ARSL, NISCH, SNX4, SMC3, FRMPD1, TYR, GRM1, FOXA2, URB2, TBC1D20, EDC4, PROSER2, FOXR2, RANBP17, PIGG, C5AR1, RGSL1, MTCL1, SLC35F2, GPR174, TMPRSS4, KCNA7, ZIK1, IRS1, LAMB3, FFAR1, LTK, CFTR, LCT, SDR9C7, TACC3, ENPP2, NF1, ATG14, RAPGEFL1, HDAC9, WDFY4, ATP12A, OR6K3, SEC24C, CCAR2, GRM3, DYNC1LI2, LRCH1, OR5K4, TMEM245, VIPAS39, ZSCAN2, ALPK3, RIMS4, SEZ6, KDR, GRIN2B, NRBP2, MRPL16, PIK3C2G, PPP1R12C, PRSS22, MUC7, ECHDC2, LYNX1, LYZL4, LAMA3, PTEN, SIGLEC5, IGSF10, OR2L2, WNK2, VRTN, SLC8A1, ACADS, MRPL37, NOTCH1, PIK3R5, SHANK3, CHL1, TINAG, HYCC1, GABRD, SLC25A13, THBS1, TNS4, TTN, POLE, ALPI, EPO, ZBTB21, MPZ, GREB1, OAS3, OR14C36, PDCD11, NLGN2, IFI44, PSMD8, TAS1R2, PLXNA3, TNMD, PKHD1, GAS6, AKNA, ZNF25, LRRC4B, LAMP3, HSPA4L, SLC5A5, MYRIP, FEZ1, IVNS1ABP, ABCC5, HBB, REN, ARL1, SCN5A, KCNK1, CYP2C19, RAPGEF6, DSEL, CHRNA9, SRGAP1, TP53, ANKRD28, NIN, CA2, TRPM4, CHD5, FGD4, MRPL55, CNTROB, OR10T2, HTR3E, PTCH2, CYP26C1, PRPF18, RIMBP2, KLHL42, RBMS3, ADARB2, BMPER, OR2AG1, GCM1, MYH15, FLT1, SLC38A4, CMTR1, OR5M8, OSBPL2, DONSON, RHOT1, BRF1, NRROS, ADGRL3, ESR2, RBM14, NEXMIF, SP100, ATG13, SEZ6L, F13B, PKHD1L1, GABRA6, KCNB2, SERPINA12, MCFD2, CD96, FCRL5, NUP188, TOR1A, IBTK, STIM2, PPP2R2C, RPUSD3, HTR3C, LRRC7, VWF, NXPH1, ATP2A3, MTHFD2L, ITIH5, UBR5, ABTB2, MAGEB10, CXCR3, ZNF497, ADGB, SYNE1, CHRM5, WDR24, CARMIL2, SPMIP8, SLC9A1, ARK2N, ITGAX, PAPOLG, FOXO4, POLR3B, MME, BCAR3, MEFV, MYOCD, PLXNB2, COG5, RB1, RAB3C, PIKFYVE, KNTC1, YWHAH, FBXO40, CLCN1, GNL2, FCGBP, FSCB, KLRG1, ZNF160, GCM2, HHIP, OTUD1, ACRBP, NAIP, NLRP7, ABHD4, SERPINB7, ANO3, ZNF763, CPN1, GATA6, DDX54, ABCA4, RIPK4, HELZ2, LPL, ACTRT1, BST1, UGT1A6, GTF2H4, PRKG2, CHRNA4, OR52N4, UPK3B, STAB1, CLPTM1L, SLC9A4, COL4A4, OR56A4, URB1, DNAH3, SCUBE1, DEFB112, KCNC4, DRG1, PTPRM, LRRK1, SLC16A5, AGRN, BEND2, A2M, ZMAT4, CACNA1H, MBD1, NDUFAF7, FOXI1, DAB2IP, SLC14A2, PTGFR, PPP1R17, ENPP6, MYO5C, GZMH, IDH1, GP6, SPIN3, FBN3, SV2B, ATP8B1, SCN3B, ZNF366, PPP1R26, UBASH3B, SOHLH1, OR3A1, PSMD6, COPB1, TLN1, LIPM, TPST2, ZMYND8, TICRR, FDCSP, SPTBN5, OR4L1, TRIO, AKAP13, MAP3K9, PIK3CA, PCDHGB7, ABCB6, STEAP3, NDUFB2, SULT6B1, SLC22A3, TRAPPC3, ZFYVE9, RFTN1, LARP4B, NPAP1, SOSTDC1, AGFG1, DIMT1, MRPL13, RAD51D, SFTPB, ESR1, PCDHA13, PMS1, SOS1, DLGAP2, TCHH, GNAI2, PLEKHA4, SAMD9, LRAT, POLM, TUBGCP3, DEFB125, VGLL2, VWA2, VPS11, LRRIQ1, EPHA5, GPR132, ITPRIPL1, EHBP1L1, GLRA1, MUC16, PDE1C, EGFR, FNDC1, MYO1B, EXOC6B, OPRD1, SLC7A13, RTN1, SLC7A6, BCL2L2, KCNJ15, ST14, ASTN1, FZD3, TPPP3, XPO7, MIDEAS, KLK9, HERC2, TBC1D32, PITPNM1, TGM1, DUSP3, MYH14, DNAH9, ZC3H6, PRR12, ATP2B1, DYNC1H1, IFNAR1, TBX22, RAX, TREML2, A4GNT, TAF6, AMTN, SPACA4, CRYBG2, TNFAIP2, PITPNM3, GPR85, SLC12A5, CNR2, LRRN3, SNRPA, LETMD1, AR, MAGEH1, ZFPM1, KCNH1, CHRNA3, CACNA1C, TPH2, USH2A, EEF1A1, TRIP12, HMG20A, LAMA4, GRIK4, RPL11, SLC9A2, SAMD11, EPHA6, LENG8, UGDH, PNLIP, LAMA1, HPCAL4, ERCC5, LRFN5, OR4P4, PRDM16, NEIL3, APOB, SDC3, S1PR5, POT1, L1CAM, ZFR2, HSD17B2, ZNF507, SCN9A, ITPR3, NRAP, TRPM3, COL3A1, PHLPP2, OR52A5, ITGA4, PHOX2B, HP, FAM234B, SYDE2, CHD9, SMARCC2, HDAC2, MARK3, CEACAM1, TSPAN32, ZNF487, F2RL1, THSD7B, SLC4A1, PTPN23, CACTIN, TLL1, ASH1L, LMX1A, HERC1, STAP2, NPC1L1, SKP2, MAN2B1, TMEM131, DRD3, MSRB3, GRAP2, CCNL2, ADGRF5, OR2D2, COL4A5, RASGRF1, PHC3, SLC14A1, TDRD9, SCN1B, DOK6, SPRED2, CDX1, EIF4G1, ST8SIA4, HP1BP3, ZFP82, EPHA8, TLX3, COL23A1, KCND2, CDYL2, ABCC3, TDRD5, COL6A3, SCN3A, POU6F2, TSPEAR, OR6C74, SERPING1, FER1L6, EMC2, OR2G3, TTLL5, PTPRU, OR1L8, PTAR1, OR5M9, SEMA5B, PCDH11X, TAOK1, SCAI, MUC15, GATA4, RBM39, ANO9, GPRC5C, OR2L13, SERPINA9, CTNNA2, ASIP, GPR162, MTNR1B, NME8, PKD1L2, MAGEC1, VOPP1, CACNA2D3, RBM27, CDK19, GCNT3, NKRF, PDGFRA, FSTL1, OR52B2, SLCO1B1, CIP2A, GPS1, CELSR3, SLC30A9, RYR2, TRIM58, DCTN4, GORASP2, OR13J1, NGEF, MYO16, ADAM29, NRN1L, FRMPD4, FAM171B, PHIP, MYO3B, DCAF8L1, SMCR8, OSBPL5, ADAM28, DNAH2, TBX20, XIRP1, CACNA1A, SPTBN4, ABCA9, MRGPRX1, CIITA, TTC6, CPS1, EPB41L4B, ALPK2, TNFSF18, TASOR2, CLSPN, PCDHB7, PAX9, RYR3, FN1, F5, FGF2, PRKDC, NAA11, CEP128, RETREG2, OR2A12, THAP9, PROM1, FNBP1, DSG4, PCDHA10, PHF2, CADPS2, GAD2, ABL2, RAB3GAP2, EME2, RFC2, IGSF1, RP1L1, LY6K, FRMD6, BIN1, TACC2, MYBPHL, H2AP, CHAD, ECEL1, DUSP22, E2F4, ACSM2B, SIGLEC11, ZSWIM4, OR8D2, LTB4R2, PLEC, DCAF5
Column: pone.0031333.s007.xls-genes_mutated_in_X_samples-GLIOBLASTOMA_n_19
Caption: the genes are found to be mutated in only one sample (90 to 91%) (**Table S3**)  Overview of the mutated genes in the different studied cancer entities. (XLS)  Click here for additional data file

Genes (106): FLNC, MXI1, NLRP8, CLCN7, PAK5, NRXN2, CNTD1, ZNF710, COL20A1, LRP6, TEC, RPS6KA6, GORASP1, ESYT2, PTEN, PARM1, SND1, TMEM260, SULF1, SHPRH, PKD1, PIGG, RAB11FIP1, ISLR, USP44, ADAM8, SRBD1, ADGB, BAZ1A, NAV1, CCN1, HNRNPA2B1, FSHR, AFM, KMT2C, KLF7, ZP2, TRAP1, TBR1, ZDHHC8, ANK3, ZNF219, GRIA3, OPRM1, C1orf167, CTNNB1, OR6A2, C7orf33, TJP1, OTOA, LRP1, ALPK2, ABCG1, RALYL, KASH5, GLS2, SPRYD3, STX8, CASKIN1, NCKAP5L, CHD7, ERBIN, ADAM9, ITCH, KIF24, NFASC, ARID1A, LAMB1, JMJD1C, TRIM24, SLC17A5, RAB40B, IRGC, MAPK7, CORIN, DOP1A, CHRNA5, MKI67, NTSR1, PLEKHA7, NAXE, GRID1, MIPOL1, ZZEF1, TTC6, TMEM181, TMPRSS9, TP53, RIOK3, PCSK9, ITIH4, ITPRIPL1, KIF19, NLRP5, CUL4A, REST, ZCCHC7, DYNC2I1, MED12L, CD177, HIRIP3, CA1, LARGE2, MRPL58, ROR1, JAG1
Column: pone.0031333.s007.xls-genes_mutated_in_X_samples-MEDULLOBLASTOMA_n_14
Caption: the genes are found to be mutated in only one sample (90 to 91%) (**Table S3**)  Overview of the mutated genes in the different studied cancer entities. (XLS)  Click here for additional data file

Paper: PMC3291573 (part 2 of 2)
